Gene lists read by software from the paper's tables and supplementary files (Rummagene). Names were converted to human gene symbols, whatever the organism studied; row order is not kept.

Genes (5): IL6, MMP3, TNFRSF11B, TNFSF11, GAPDH
Column: v1.xml-Table_1-Gene

Paper: PMC13798380
